Source: Rummagene, which extracts columns of genes from supplementary tables. Genes are given as human symbols even where the study used another organism, and not in the table's order.

Genes (5): CDKN2A, CHEK2, MITF, SDHA, VHL
Column: IJC-157-2532.nxml-TABLE_1-Gene

Genes (5): ATM, MLH1, PMS2, RET, TP53
Column: IJC-157-2532.nxml-TABLE_3-Gene

Genes (38): AKT3, ARAF, ASXL2, AXIN2, BCL2, BCR, BRD4, CASP8, CD274, CDK12, CDKN2A, CHD4, CRLF2, CTNNB1, DDR2, DNAJB1, EED, EP300, ERBB3, ERG, ETV6, FANCC, FANCM, FGF19, FGF7, FH, FOXL2, GABRA6, GID4, GPS2, H3-5, H3C12, H3C3, HLA-C, ICOSLG, IGF2, INPP4A, IRS2
Column: IJC-157-2532-s001.pdf-19-ABL1

Genes (38): ALK, ARFRP1, ATM, AXL, BCL2L1, BIRC3, BRIP1, CBFB, CD276, CDK4, CDKN2B, CHEK1, CSF1R, CUL3, DDX3X, DNMT1, EGFL7, EPCAM, ERBB4, ERRFI1, EWSR1, FANCD2, FAS, FGF2, FGF8, FLCN, FOXO1, GATA1, GLI1, GREM1, H3C15, H3C4, HGF, HNF1A, ID3, IKBKE, INPP4B, JAK1
Column: IJC-157-2532-s001.pdf-19-ABL2

Genes (38): ALOX12B, ARID1A, ATR, B2M, BCL2L11, BLM, BTG1, CBL, CD74, CDK6, CDKN2C, CHEK2, CSF3R, CUX1, DDX41, DNMT3A, EGFR, EPHA3, ERCC1, ESR1, EZH2, FANCE, FAT1, FGF23, FGF9, FLI1, FOXP1, GATA2, GNA11, GRIN2A, H1-2, H3C14, H3C6, HNRNPK, IDH1, IKZF1, INSR, JAK2
Column: IJC-157-2532-s001.pdf-19-ACVR1

Genes (38): ABRAXAS1, ANKRD11, ARID1B, ATRX, BAP1, BCL2L2, BMPR1A, BTK, CCND1, CD79A, CDK8, CEBPA, CHPF2, CSNK1A1, CXCR4, DHX15, DNMT3B, EIF1AX, EPHA5, ERCC2, ETS1, FANCF, FBXW7, FGF3, FGFR1, FLT1, FRS2, GATA3, GNA13, GRM3, H2BC3, H3C13, H3C7, HOXB13, IDH2, IL10, IRAK4, JAK3
Column: IJC-157-2532-s001.pdf-19-ACVR1B

Genes (38): ANKRD26, ARID2, AURKA, BARD1, BCL6, BRAF, BUB1B, CCND2, CD79B, CDKN1A, CENPA, CIC, CTCF, CYLD, DICER1, DOT1L, EIF4A2, EPHA7, ERCC3, ETV1, FANCG, FGF1, FGF4, FGFR2, FLT3, FTSJ3, GATA4, GNAQ, GSK3B, H2BC5, H3-4, H3C8, HRAS, IFNGR1, IL7R, IRF2, JUN, TENT5C
Column: IJC-157-2532-s001.pdf-19-AIP

Genes (38): APC, ARID5B, AURKB, BBC3, BCOR, BRCA1, CALR, CCND3, CDC73, CDKN1B, CEP57, CREBBP, CTLA4, DAXX, DIS3, DROSHA, EIF4E, EPHB1, ERCC4, ETV4, FANCA, FANCI, FGF10, FGF5, FGFR3, FLT4, FUBP1, GATA6, GNAS, H3-3A, H3C1, H3C10, HLA-A, HSD3B1, IGF1, INHA, IRF4, KAT6A
Column: IJC-157-2532-s001.pdf-19-AKT1

Genes (38): AR, ASXL1, AXIN1, BCL10, BCORL1, BRCA2, CARD11, CCNE1, CDH1, CDKN1C, CHD2, CRKL, CTNNA1, DCUN1D1, DIS3L2, E2F3, EML4, ERBB2, ERCC5, ETV5, FANCB, FANCL, FGF14, FGF6, FGFR4, FOXA1, FYN, GEN1, GPC3, H3-3B, H3C11, H3C2, HLA-B, HSP90AA1, IGF1R, INHBA, IRS1, KDM5A
Column: IJC-157-2532-s001.pdf-19-AKT2

Genes (39): KLF4, LAMP1, MAD2L2, MAP3K13, MCL1, MET, MSH2, MYB, NBN, NFKBIA, NPM1, NTRK3, PARP1, PDCD1LG2, PHOX2B, PIK3CG, PMAIP1, PPARG, PREX2, PTCH1, QKI, RAD51C, RASA1, RHEB, RPS6KB1, RYBP, SETBP1, SLX4, SMARCC1, SMC3, SOX9, STAG2, SUFU, TCF7L2, TGFBR2, TP53, U2AF1, XIAP, ZFHX3
Column: IJC-157-2532-s001.pdf-20-KDM5C

Genes (39): KLHL6, LATS1, MAGI2, MAP3K14, MDC1, MGA, MSH3, MYC, NCOA3, NKX2-1, NRAS, NUP93, PAX3, PDGFRA, PIK3C2B, PIK3R1, PMS1, PPM1D, PRF1, PTCH2, RAB35, RAD51D, RB1, RHOA, RPS6KB2, SBDS, SETD2, SMAD2, SMARCC2, SMO, SPEN, STAT3, SUZ12, TERT, TMEM127, TP63, UNK, XPO1, ZNF217
Column: IJC-157-2532-s001.pdf-20-KDM6A

Genes (39): KMT2B, LATS2, MALT1, MAP3K4, MDM2, MITF, MSH6, MYCN, NCOR1, NKX3-1, NRG1, NUTM1, PAX5, PDGFRB, PIK3C2G, PIK3R2, PMS2, PPP2R1A, PRKAR1A, PTEN, RAC1, RAD52, RBM10, RICTOR, RPTOR, SDHA, SF3B1, SMAD3, SMARCD1, SNCAIP, SPOP, STAT4, SYK, TET1, TMPRSS2, TRAF2, VEGFA, XRCC2, ZNF703
Column: IJC-157-2532-s001.pdf-20-KDR

Genes (39): KMT2C, LMO1, MAP2K1, MAPK1, MDM4, MLH1, MST1, MYD88, NEGR1, NOTCH1, NSD1, PAK1, PAX7, PDK1, PIK3C3, PIK3R3, PNRC1, PPP2R2A, PRKCI, PTPN11, RAD21, RAD54L, RECQL4, RIT1, RSPO2, SDHAF2, SH2B3, SMAD4, SMARCD2, SOCS1, SPTA1, STAT5A, TAF1, TET2, TNFAIP3, TRAF7, VHL, YAP1, ZRSR2
Column: IJC-157-2532-s001.pdf-20-KEAP1

Genes (38): KMT2D, LRP1B, MAP2K2, MAPK3, MED12, MLLT3, MST1R, MYL6, NF1, NOTCH2, NTHL1, PAK3, PAX8, PDPK1, PIK3CA, PIM1, POLD1, PPP6C, PRKDC, PTPRD, RAD50, RAF1, REL, RNF43, RSPO3, SDHB, SH2D1A, SMARCA2, SMARCD3, SOX10, SRC, STAT5B, TBX3, TFE3, TNFRSF14, TSC1, VTCN1, YES1
Column: IJC-157-2532-s001.pdf-20-KEL

Genes (38): CCN6, ELOC, KRAS, LYN, MAP2K4, MAX, MEF2B, MPL, MTOR, MYOD1, NF2, NOTCH3, NTRK1, PALB2, PBRM1, PGR, PIK3CB, PLCG2, POLE, PRDM1, PRSS8, PTPRS, RAD51, RANBP2, RET, ROS1, RUNX1, SDHC, SHQ1, SMARCA4, SMARCE1, SOX17, SRSF2, STK11, TFRC, TOP1, TSC2, ZBTB2
Column: IJC-157-2532-s001.pdf-20-KIF5B

Genes (38): COP1, KRT222, LZTR1, MAP3K1, MBD4, MEN1, MRE11, MUTYH, NAB2, NFE2L2, NOTCH4, NTRK2, PDCD1, PHF6, PIK3CD, PLK2, POT1, PRDM10, PRKN, PSMC5, PTPRT, RAD51B, RARA, RPS6KA4, RUNX1T1, SDHD, SLIT2, SMARCB1, SMC1A, SOX2, STAG1, STK40, TCF3, TGFBR1, TOP2A, TSHR, WT1, ZBTB7A
Column: IJC-157-2532-s001.pdf-20-KIT

Genes (7): ALK, CHEK2, MSH6, PALB2, POLD1, RUNX1, WT1
Column: IJC-157-2532-s001.pdf-22-Gene

Paper: PMC12541567
